Source: Rummagene, which extracts columns of genes from supplementary tables. Genes are given as human symbols even where the study used another organism, and not in the table's order.

Genes (493): ABCB4, ABCB9, ACAP1, ACHE, ACP5, ADAM28, ADAMDEC1, ADAMTS3, ADRB2, AIF1, AIM2, ALOX15, ALOX5, AMPD1, ANGPT4, ANKRD55, APOBEC3A, APOBEC3G, APOL3, APOL6, AQP9, ARHGAP22, ARRB1, ASGR1, ASGR2, ATP8B4, AZU1, BACH2, BANK1, BARX2, BCL11B, BCL2A1, BCL7A, BEND5, BFSP1, BHLHE41, BIRC3, BLK, BMP2K, BPI, BRAF, BRSK2, BST1, BTNL8, C1orf54, C3AR1, C5AR1, CA8, CAMP, CASP5, CCDC102B, CCL1, CCL13, CCL14, CCL17, CCL18, CCL19, CCL20, CCL22, CCL23, CCL4, CCL5, CCL7, CCL8, CCND2, CCR10, CCR2, CCR3, CCR5, CCR6, CCR7, CD160, CD180, CD19, CD1A, CD1B, CD1C, CD1D, CD1E, CD2, CD209, CD22, CD244, CD247, CD27, CD28, CD300A, CD33, CD37, CD38, CD3D, CD3E, CD3G, CD4, CD40, CD40LG, CD5, CD6, CD68, CD69, CD7, CD70, CD72, CD79A, CD79B, CD80, CD86, CD8A, CD8B, CD96, CDA, CDC25A, CDH12, CDHR1, CDK6, CEACAM3, CEACAM8, CEMP1, CFP, CHI3L1, CHI3L2, CHST15, CHST7, CLC, CLEC10A, CLEC2D, CLEC4A, CLEC7A, CLIC2, CMA1, CMKLR2, COL8A2, COLQ, CPA3, CR2, CREB5, CRISP3, CRTAM, CRYBB1, CSF1, CSF2, CSF3R, CST7, CTLA4, CTSG, CTSW, CXCL10, CXCL11, CXCL13, CXCL3, CXCL5, CXCL9, CXCR1, CXCR2, CXCR5, CXCR6, CYP27A1, CYP27B1, DACH1, DAPK2, DENND5B, DEPDC5, DGKA, DHRS11, DHX58, DPEP2, DPP4, DSC1, DUSP2, EAF2, EBI3, EFNA5, EGR2, ELANE, EPB41, EPHA1, EPN2, ETS1, ETV3, FAM124B, FAM174B, FASLG, FBXL8, FCER1A, FCER2, FCGR2B, FCGR3B, FCN1, FCRL2, FES, FFAR2, FLT3LG, FLVCR2, FOSB, FOXP3, FPR1, FPR2, FPR3, FRK, FRMD4A, FRMD8, FZD2, FZD3, GAL3ST4, GALR1, GASK1B, GFI1, GGT5, GIPR, GNG7, GNLY, GPC4, GPR171, GPR18, GPR183, GPR19, GPR25, GPR65, GRAP2, GYPE, GZMA, GZMB, GZMH, GZMK, GZMM, H2AC8, HAL, HCK, HDC, HESX1, HHEX, HIC1, HK3, HLA-DOB, HLA-DQA1, HNMT, HOXA1, HPGDS, HPSE, HRH1, HSPA6, HTR2B, ICA1, ICOS, IDO1, IFI44L, IFNA10, IFNG, IGSF6, IL12B, IL12RB2, IL17A, IL18R1, IL18RAP, IL1A, IL1B, IL21, IL26, IL2RA, IL2RB, IL33R, IL4, IL4R, IL5, IL5RA, IL7, IL7R, INKA2, IRAG2, IRF8, ITK, KCNA3, KCNG2, KIR2DL1, KIR2DL4, KIR3DL2, KIRREL1, KLRB1, KLRC3, KLRC4, KLRD1, KLRF1, KLRG1, KLRK1, KYNU, LAG3, LAIR2, LAMP3, LAT, LCK, LEF1, LHCGR, LILRA2, LILRA4, LILRB2, LIME1, LST1, LTA, LTB, LTC4S, LY86, LY9, MAGEA11, MAK, MAN1A1, MANEA, MAP3K13, MAP4K1, MAP4K2, MAP9, MARCO, MAST1, MBL2, MEFV, MEP1A, MGAM, MICAL3, MMP25, MMP9, MNDA, MS4A1, MS4A2, MS4A3, MS4A6A, MSC, MXD1, MYB, MZB1, NAALADL1, NCF2, NCR3, NFE2, NIPSNAP3B, NKG7, NLRP3, NMBR, NOD2, NOX3, NPAS1, NPL, NR4A3, NTN3, NTRK1, ORC1, OSM, P2RX1, P2RX5, P2RY10, P2RY13, P2RY14, P2RY2, PADI4, PAQR5, PASK, PAX7, PBXIP1, PCDHA5, PDCD1, PDCD1LG2, PDE6C, PDK1, PGGHG, PGLYRP1, PIK3IP1, PKD2L2, PLA1A, PLA2G7, PLCH2, PLEKHF1, PLEKHG3, PMCH, PNOC, PPBP, PPFIBP1, PRF1, PRG2, PRR5L, PSG2, PTGDR, PTGER2, PTGIR, PTPRCAP, PTPRG, PVRIG, QPCT, RAB27B, RADX, RALGPS2, RASA3, RASGRP2, RASGRP3, RASSF4, RCAN3, REN, RENBP, REPS2, RGS1, RGS13, RIPOR2, RNASE2, RNASE6, RRP12, RRP9, RSAD2, RUBCNL, RYR1, S100A12, S1PR5, SAMSN1, SCN9A, SEC31B, SELL, SERGEF, SH2D1A, SIGLEC1, SIK1, SIRPG, SIT1, SKA1, SKAP1, SLAMF1, SLAMF8, SLC12A1, SLC12A8, SLC15A3, SLC2A6, SLC7A10, SLCO5A1, SMPD3, SMPDL3B, SOCS1, SP140, SPAG4, SPIB, SPOCK2, SSX1, ST3GAL6, ST6GALNAC4, ST8SIA1, STAP1, STEAP4, STXBP6, TBX21, TCF7, TCL1A, TEC, TEP1, TGM5, TLR2, TLR7, TLR8, TMEM156, TNFAIP6, TNFRSF10C, TNFRSF11A, TNFRSF13B, TNFRSF4, TNFSF14, TNIP3, TOP6BL, TPSAB1, TRAF4, TRAT1, TREM1, TREM2, TREML2, TRIB2, TRPM4, TRPM6, TSHR, TTC38, TXK, TYR, UBASH3A, UGT2B17, UPK3A, VILL, VNN1, VNN2, VPREB3, WNT5B, WNT7A, ZAP70, ZBP1, ZBTB10, ZBTB32, ZFP36L2, ZNF135, ZNF165, ZNF222, ZNF286A, ZNF324, ZNF442
Column: 13073_2021_906_MOESM2_ESM.xlsx-Table_S2-Table_S2_List_of_filtered_genes_used_for_macrophage_cluster_analysis
Caption: batch effect, we filtered our gene list to the 499 genes that overlapped with LM**2**  Additional file 2: Supplementary tables S2 and S3

Genes (212): ACP3, ACSL1, ADAM12, ALDH3B1, ALOX5, AMPD3, ANXA1, ANXA2, ANXA4, ARHGAP29, ARPC1B, ARSJ, ASL, BATF, BDKRB2, BLVRB, BNC2, C1orf54, C5AR1, CASP1, CASP4, CASP5, CASP8, CAST, CAVIN1, CCR5, CD14, CD2AP, CD4, CDCP1, CEBPB, CHI3L1, CLCF1, CLEC2B, CLIC1, CNN2, COL1A1, COL1A2, COL5A1, COL8A2, COPZ2, CSTA, CTSB, CTSC, CTSZ, CYBRD1, CYTH4, CYTIP, DAB2, DCBLD2, DOK3, DRAM1, DSC2, DSE, EFEMP2, EHD2, ELF4, EMP3, ENG, FCGR2A, FCGR2B, FES, FHL2, FHOD1, FMNL1, FNDC3B, FOLR2, FPR3, FURIN, FXYD5, GCNT1, GNA15, GRN, HEXA, HEXB, HFE, HK3, ICAM3, IFI30, IGFBP6, IL15RA, IL1R1, IL4R, IQGAP1, ITGA4, ITGA5, ITGAM, ITGB2, KYNU, LAIR1, LAMB1, LAPTM5, LCP1, LCP2, LGALS1, LGALS3, LHFPL2, LILRB2, LILRB3, LOX, LRRFIP1, LTBP1, LTBP2, LY75, LY96, MAFB, MAN1A1, MAN2A1, MAN2B1, MAPK13, MCUB, MFSD1, MGAT1, MGST2, MRC2, MS4A4A, MSR1, MVP, MYH9, MYO1F, MYOF, NCF2, NCF4, NOD2, NPC2, NR4A3, NRP1, P4HA2, PDPN, PHF11, PIGP, PLA2G15, PLAU, PLAUR, PLBD1, PLK3, PLS3, POLD4, PROCR, PTGER4, PTPN22, PTPN6, PTPRC, PYGL, RAB11FIP1, RAB27A, RAB32, RABGAP1L, RAC2, RBKS, RBM47, RBMS1, RELB, RHOG, RRAS, RUNX2, S100A11, S100A13, S100A4, SAT1, SCPEP1, SEC24D, SERPINA1, SERPINE1, SFT2D2, SH2B3, SHC1, SIGLEC7, SIGLEC9, SLAMF8, SLC10A3, SLC11A1, SLC16A3, SP100, SQOR, SRPX2, ST14, STAB1, STAT6, STXBP2, SWAP70, SYNGR2, SYPL1, TCIRG1, TES, TGFBI, TGFBR2, TGOLN2, THBD, THBS1, TIMP1, TLR2, TLR4, TMBIM1, TNFAIP3, TNFAIP8, TNFRSF11A, TNFRSF1A, TNFRSF1B, TRADD, TRIM22, TRIM38, TRPM2, TYMP, UAP1, UCP2, VAMP5, VDR, WIPF1, WWTR1, YAP1, ZNF217
Column: 13073_2021_906_MOESM2_ESM.xlsx-Table_S3-Table_S3_Mesenchymal_subtype_gene_expression
Caption: batch effect, we filtered our gene list to the 499 genes that overlapped with LM**2**  Additional file 2: Supplementary tables S2 and S3

Paper: PMC8136167
